Paper: PMC7810383 (part 1 of 10)
Gene lists read by software from the paper's tables and supplementary files (Rummagene). Names were converted to human gene symbols, whatever the organism studied; row order is not kept.

Column: abc8590_Table_S5.xlsx-N-termini_Birc3_RNAivsmock-Unnamed_2
Caption: Table S5
Genes (92): ACTB, ALYREF, API5, ARPC2, ARPC3, ATAD1, ATP5MK, CERS2, CISD2, COPE, COX6C, CYB561D2, DERL1, DHRS13, EBP, EEF2, EIF3A, EIF3G, ELOA, EXO1, FADS1, FAM120A, FAM120C, FAR1, GOLT1B, H1-10, H1-2, H1-4, H1-5, HACD2, JPH1, LAMTOR3, LSM2, LSM4, MGST1, NDUFA8, NOB1, NSUN5, NUP155, NUSAP1, OR2T6, PIGS, PLEC, PLEKHG3, PQBP1, RBM27, RER1, ROMO1, RPL24, RPL32, RPL36, RPLP2, RPS15, RPS15A, RPS16, RPS29, RRP1B, S100A10, SCD, SEC11A, SEC22B, SEC61B, SELENOK, SERBP1, SF3B3, SFXN3, SGPL1, SIGMAR1, SLC16A3, SLC25A5, SLC25A6, SLTM, SPCS1, SRP14, SRP9, SURF4, SYNCRIP, TLCD2, TMEM126B, TMPO, TSPO, TTI1, TUBB, TUBB6, UBAC2, UQCC6, VAMP7, VKORC1L1, XPO1, XRN2, ZIC2, ZNF771

Column: abc8590_Table_S5.xlsx-proteins_BIRC3bir3_RNAivsmock-Unnamed_2
Caption: Table S5
Genes (1579): AATF, ABCB6, ABCB7, ABCD1, ABCD3, ABCF1, ABCG2, ABHD12, ABLIM1, ABT1, ACBD5, ACIN1, ACSL3, ACTB, ACTC1, ACTG1, ACTL6A, ACTN1, ACTN4, ACTR1A, ACTR2, ACTR3, ACTR5, ACTR8, ADAM10, ADAR, ADCK1, ADCK5, ADNP, AFAP1, AFF1, AFF4, AFG3L2, AGAP1, AGK, AGPAT1, AGPAT2, AGPAT3, AGPAT5, AGPS, AHNAK, AIFM1, AKAP17A, AKAP8L, ALDH3A2, ALG1, ALG12, ALG3, ALYREF, ANKHD1, ANKRD11, AP2A1, AP2B1, AP2M1, AP2S1, API5, APOO, APOOL, ARGLU1, ARHGAP21, ARHGEF2, ARHGEF39, ARID1B, ARID5B, ARL6IP1, ARL6IP4, ARL6IP5, ARPC1B, ARPC2, ARPC3, ARPC5L, ASPH, ATAD1, ATAD3A, ATN1, ATP1A1, ATP2A2, ATP5F1A, ATP5F1B, ATP5F1C, ATP5MK, ATP5PD, ATP5PO, ATP6V0A1, ATP6V0D1, ATXN2, ATXN2L, AUP1, AURKB, AVEN, AXIN1, B3GALT6, B3GAT3, B4GALT1, B4GALT7, BAG1, BAG2, BANF1, BASP1, BAZ1A, BAZ1B, BBX, BCAP31, BCAS2, BCLAF1, BCOR, BIRC2, BIRC3, BLM, BMP2K, BMS1, BOP1, BPNT2, BPTF, BRD4, BRD7, BRI3BP, BRIX1, BSG, BST2, BTF3, BUD13, BUD23, BYSL, BZW2, C19orf53, C1QBP, C1orf35, CAAP1, CACTIN, CALU, CANT1, CANX, CAPRIN1, CAPZA1, CAPZA2, CAPZB, CAVIN1, CAVIN3, CBX2, CBX3, CBX4, CBX5, CBX8, CCDC127, CCDC137, CCDC59, CCDC86, CCN1, CCNK, CCNL1, CCNL2, CCNT1, CCNT2, CCT2, CCT3, CCT4, CCT7, CD2BP2, CD44, CD55, CD59, CD70, CDC40, CDC42, CDC42EP1, CDC5L, CDC6, CDC73, CDCA2, CDIPT, CDK12, CDK13, CDK9, CEBPZ, CEBPZOS, CENATAC, CENPB, CEP170, CEPT1, CERS2, CFAP20, CFAP97, CFL1, CHAMP1, CHCHD3, CHCHD6, CHD1, CHD2, CHD3, CHD4, CHD7, CHD8, CHERP, CHP1, CHTOP, CIRBP, CIRSR, CISD1, CISD2, CKAP4, CLCC1, CLINT1, CLK1, CLK2, CLK3, CLK4, CLPTM1L, CLTA, CLTB, CLTC, CMSS1, CNOT1, COA1, COA3, COBL, COIL, COMT, COMTD1, COPA, COPB1, COPB2, COPE, COPG1, CORO1C, COX15, COX20, COX4I1, COX5A, COX5B, COX6B1, COX6C, COX7A2, COXFA4, CPEB4, CPM, CPS1, CPSF1, CPSF2, CPSF3, CPSF4, CPSF6, CPSF7, CPT1A, CSE1L, CSNK1G3, CSTF2, CSTF3, CTCF, CTR9, CTTN, CWC25, CXXC1, CYB5B, CYB5R3, CYBA, CYC1, DAB2, DAP3, DARS1, DAXX, DBN1, DCAF13, DCAF7, DCLRE1A, DDB1, DDOST, DDRGK1, DDX1, DDX10, DDX17, DDX18, DDX20, DDX21, DDX23, DDX24, DDX27, DDX28, DDX31, DDX41, DDX42, DDX46, DDX47, DDX49, DDX5, DDX50, DDX51, DDX52, DDX54, DDX55, DDX56, DDX6, DERL1, DGCR8, DHCR24, DHCR7, DHDDS, DHODH, DHRS13, DHRS3, DHRS7B, DHX15, DHX30, DHX33, DHX8, DHX9, DIAPH3, DIDO1, DIMT1, DIPK2A, DKC1, DLG5, DLST, DMAC2, DNAAF5, DNAJA1, DNAJA2, DNAJA3, DNAJB12, DNAJC11, DNAJC14, DNAJC15, DNAJC19, DNAJC25, DNAJC9, DNTTIP1, DNTTIP2, DOCK7, DPM1, DPY19L1, DRG1, DROSHA, DSG2, DSP, DST, DUSP11, DYNC1H1, DYNC2I1, DYRK1A, E4F1, EBNA1BP2, EBP, ECT2, EED, EEF1B2, EEF1D, EEF1G, EEF2, EEIG2, EFHD2, EFTUD2, EGFR, EI24, EIF3A, EIF3B, EIF3D, EIF3G, EIF3I, EIF3L, EIF4A1, EIF4A3, EIF4G1, EIF6, ELL2, ELOA, ELOB, ELOC, ELOVL1, ELOVL5, EMD, EME1, ENDOD1, ENY2, EPB41L4B, EPB41L5, EPHX1, EPPK1, EPRS1, EPS15, ERAL1, ERBIN, ERCC6, ERG28, ERGIC1, ERH, ERLIN1, ERLIN2, ERMP1, ESCO2, ESYT1, ESYT2, EWSR1, EXD2, EXOG, EXT2, EXTL2, EZH2, FADS1, FADS3, FAF2, FAM120A, FAM120C, FAM162A, FAM20B, FAM3A, FAM3C, FAM53C, FAM76B, FANCD2, FANCI, FAR1, FARSA, FASN, FASTKD4, FAU, FBL, FBXL6, FCF1, FGF2, FIP1L1, FIZ1, FKBP8, FLII, FLNA, FLNB, FLOT1, FLOT2, FLYWCH1, FMNL2, FMR1, FNDC3B, FOCAD, FOLR1, FOXJ3, FOXRED1, FTSJ3, FUBP3, FUS, FUT8, FXR1, FXR2, FYN, G3BP1, G3BP2, GALNT1, GALNT2, GALNT6, GALNT7, GAPDH, GAR1, GATA2, GATAD2A, GATAD2B, GCN1, GDF15, GDPD3, GEMIN4, GGCX, GHITM, GLCCI1, GLCE, GLT8D1, GLT8D2, GLYR1, GNAI1, GNAI2, GNAI3, GNAS, GNB1, GNB2, GNB4, GNG12, GNL2, GNL3, GNL3L, GOLGB1, GOLIM4, GOLM1, GOLM2, GOLT1B, GOSR1, GPAT4, GPATCH4, GPATCH8, GPD2, GPRC5A, GPX8, GRWD1, GSN, GTF2I, GTF3C1, GTPBP2, GTPBP4, H1-10, H1-2, H1-5, H3-7, H3C15, H4C1, HABP4, HACD1, HACD2, HACD3, HADHA, HADHB, HAX1, HDAC1, HDAC2, HEATR1, HEXIM1, HEXIM2, HIGD1A, HIGD2A, HLA-A, HMG20A, HMOX2, HNRNPA0, HNRNPA2B1, HNRNPA3, HNRNPAB, HNRNPC, HNRNPD, HNRNPDL, HNRNPF, HNRNPH1, HNRNPK, HNRNPL, HNRNPM, HNRNPR, HNRNPU, HNRNPUL1, HOXC11, HP1BP3, HPSE, HS2ST1, HSD17B10, HSD17B12, HSP90AA1, HSP90AB1, HSPA5, HSPA8, HSPA9, HSPB1, HSPD1, HTRA2, IARS1, ICAM1, ICMT, IER3IP1, IK, IKBIP, ILF2, ILF3, IMMT, IMP3, IMP4, INF2, INO80, INO80C, IPO5, IQGAP1, IQSEC1, IRS2, ITPR1, ITPR3, ITPRID2, JAGN1, JARID2, JMJD1C, JPH1, JUNB, JUP, KATNA1, KDELR1, KDELR2, KDM1A, KHDRBS1, KIAA1671, KIAA2013, KIF14, KIF18A, KIF18B, KIF1C, KLF10, KLF12, KLF13, KLF16, KLF4, KLF5, KNOP1, KPNA1, KPNA2, KPNA3, KPNA4, KPNB1, KRAS, KRR1, KRT18, KRT2, KTN1, LACTB, LAMA5, LAMTOR1, LARP1, LARP4, LARP4B, LARP7, LAS1L, LBR, LCLAT1, LEMD2, LENG8, LETM1, LETMD1, LIMA1, LIMCH1, LLGL2, LMAN2, LMBRD2, LMF2, LMNA, LMNB1, LMO7, LPCAT1, LPCAT3, LPGAT1, LRPPRC, LRRC59, LRRFIP2, LSG1, LSM12, LSM14A, LSM14B, LSM2, LSM3, LSM4, LSM5, LSM6, LSM8, LUC7L, LUC7L2, LUC7L3, LUZP1, LYN, MACROH2A1, MAGED2, MAGOHB, MAGT1, MAN1B1, MAN2A1, MAP7, MAP7D1, MAP7D3, MARF1, MARK1, MARK2, MARK3, MATR3, MAZ, MBD2, MBD3, MBD4, MBOAT7, MCAT, MCRIP2, MCTP2, MCU, MEAF6, MED19, MEPCE, METTL17, MFAP1, MFN2, MFSD12, MGAT1, MGAT2, MGST1, MGST2, MGST3, MICA, MICU1, MICU2, MIDEAS, MIEF1, MISP, MKI67, MKKS, MLLT1, MNT, MOGS, MORF4L2, MPC2, MPDU1, MPG, MPHOSPH10, MPHOSPH8, MPRIP, MPV17, MPV17L, MPV17L2, MRM1, MRM3, MRPL15, MRPL16, MRPL17, MRPL22, MRPL3, MRPL36, MRPL4, MRPL40, MRPL41, MRPL44, MRPL46, MRPL48, MRPL50, MRPS10, MRPS12, MRPS2, MRPS23, MRPS27, MRPS28, MRPS34, MRPS7, MRPS9, MSI2, MSN, MT-CO2, MTA2, MTA3, MTARC1, MTARC2, MTCH1, MTCH2, MTCL1, MTCL2, MTDH, MTFP1, MTFR1, MTOR, MTPAP, MTREX, MTX2, MUS81, MYADM, MYBBP1A, MYCBP, MYH10, MYH14, MYH9, MYL12B, MYL6, MYL6B, MYO18A, MYO19, MYO1B, MYO1C, MYO1E, MYO5A, MYO5B, MYO5C, MYO6, MYPN, NACA, NAP1L1, NAT10, NCAPD2, NCBP2AS2, NCOA5, NCOR2, NDC1, NDUFA11, NDUFA13, NDUFA8, NDUFA9, NDUFB10, NDUFB3, NDUFB5, NDUFB6, NDUFS1, NDUFS7, NDUFS8, NEGR1, NEXN, NF2, NFIC, NFKBIL1, NFRKB, NFX1, NHP2, NHSL3, NIFK, NIP7, NIPBL, NKAP, NKRF, NOA1, NOB1, NOC2L, NOC4L, NOL12, NOL6, NOL7, NOL8, NOL9, NOM1, NONO, NOP10, NOP14, NOP2, NOP53, NOP56, NOP58, NOP9, NPM1, NR4A3, NSA2, NSUN2, NSUN5, NT5E, NTHL1, NUAK2, NUCLEOLIN, NUDT21, NUFIP1, NUFIP2, NUMA1, NUP133, NUP153, NUP155, NUP205, NUP210, NUP35, NUP50, NUP93, NUS1, NUSAP1, NXF1, NXT1, NXT2, OCIAD1, OCIAD2, ODF2, OGFOD3, OMA1, ORMDL1, OSBPL3, OTULINL, OXA1L, P4HB, PABPC4, PABPN1, PACSIN3, PAF1, PAK1IP1, PALM2AKAP2, PARL, PARP1, PATL1, PATZ1, PAXBP1, PBRM1, PBXIP1, PCBP1, PCBP2, PCF11, PCGF2, PCID2, PDCD11, PDCD4, PDE3A, PDIA3, PDS5A, PEG10, PELO, PELP1, PES1, PEX1, PEX11B, PEX16, PEX3, PFKP, PGAM5, PGRMC2, PGS1, PHB1, PHB2, PHC2, PHC3, PHF10, PHF14, PHF3, PHF5A, PHF6, PHGDH, PHLDA1, PHLDB2, PHRF1, PICALM, PIGK, PIGO, PIGS, PIGT, PIK3C2A, PIMREG, PIP5K1A, PISD, PKM, PKP2, PKP3, PLCD3, PLD1, PLEC, PLEKHA5, PLEKHG3, PLGRKT, PLRG1, PLS1, PLS3, PNKD, PNN, PNPLA6, POGZ, POLDIP3, POLR1D, POLR1E, POLR2A, POLR2B, POLR2C, POLRMT, POM121C, POMGNT2, PON2, POP1, PPHLN1, PPIA, PPIB, PPIG, PPIH, PPIL1, PPIL4, PPP1CA, PPP1CB, PPP1CC, PPP1R10, PPP1R12A, PPP1R13L, PPP1R9B, PQBP1, PRC1, PRDX1, PREB, PRICKLE3, PRKDC, PRMT3, PRP4K, PRPF19, PRPF3, PRPF31, PRPF38A, PRPF38B, PRPF4, PRPF40A, PRPF6, PRPF8, PRR3, PRRC2A, PRRC2B, PRRC2C, PRSS23, PRSS56, PSIP1, PSMA2, PSMA4, PSMA5, PSMB3, PSMD2, PSPC1, PTDSS1, PTPMT1, PTRH1, PTRH2, PUF60, PWP1, PXMP2, PXMP4, QPCTL, QSOX2, RAB11FIP5, RAB13, RAB1B, RAB2A, RAB34, RAB5C, RABL3, RACK1, RAI1, RAI14, RALA, RALY, RAN, RANBP2, RANGAP1, RAP1A, RARS1, RAVER1, RBBP4, RBBP6, RBBP7, RBM10, RBM12B, RBM14, RBM15, RBM15B, RBM17, RBM23, RBM25, RBM26, RBM27, RBM28, RBM3, RBM33, RBM39, RBM42, RBM5, RBM6, RBM8A, RBMX, RBMX2, RBMXL1, RCL1, RCN1, RCN2, RCOR1, RDH10, RECQL4, REEP3, REEP4, REEP5, REPIN1, RER1, REXO4, RFC1, RFC2, RFC3, RFC4, RFC5, RHBDD2, RHOF, RHOT2, RIF1, RING1, RIOX1, RMDN3, RNF111, RNF169, RNF2, RNPS1, RO60, ROMO1, RP9, RPF1, RPL10, RPL10A, RPL11, RPL12, RPL13, RPL14, RPL15, RPL18, RPL18A, RPL19, RPL21, RPL22, RPL22L1, RPL23, RPL23A, RPL24, RPL27, RPL27A, RPL28, RPL29, RPL3, RPL30, RPL31, RPL32, RPL34, RPL35, RPL35A, RPL36, RPL37A, RPL38, RPL4, RPL5, RPL6, RPL7, RPL7A, RPL7L1, RPL8, RPL9, RPLP1, RPLP2, RPN1, RPN2, RPP30, RPRD2, RPS11, RPS12, RPS13, RPS14, RPS15, RPS15A, RPS16, RPS17, RPS18, RPS19, RPS19BP1, RPS2, RPS20, RPS21, RPS23, RPS24, RPS25, RPS27, RPS27L, RPS28, RPS29, RPS3, RPS3A, RPS4X, RPS5, RPS6, RPS7, RPS8, RPS9, RPSA, RPUSD4, RRBP1, RRP1, RRP12, RRP15, RRP1B, RRP36, RRP7A, RRP8, RRS1, RSBN1, RSBN1L, RSL1D1, RSRC2, RTCB, RTN4, RTRAF, RUVBL1, RUVBL2, RXYLT1, S100A10, S100A6, SAFB, SAFB2, SAMD1, SAMM50, SAP18, SAP30BP, SART1, SCAF1, SCAF11, SCAMP3, SCAND1, SCARB1, SCCPDH, SCD, SCNM1, SCO1, SEC11A, SEC16A, SEC22B, SEC61A1, SEC61B, SEC61G, SEC62, SEC63, SELENOS, SEMA3B, SEMG1, SENP1, SENP2, SERBP1, SETD2, SF1, SF3A1, SF3A2, SF3A3, SF3B1, SF3B2, SF3B3, SF3B4, SF3B5, SF3B6, SFPQ, SFSWAP, SFXN1, SFXN3, SFXN4, SGPL1, SIGMAR1, SIRT7, SKIC8, SKP1, SLC16A1, SLC16A3, SLC1A3, SLC25A1, SLC25A11, SLC25A12, SLC25A13, SLC25A15, SLC25A17, SLC25A19, SLC25A22, SLC25A24, SLC25A3, SLC25A32, SLC25A35, SLC25A4, SLC25A40, SLC25A5, SLC25A6, SLC27A2, SLC27A4, SLC2A1, SLC30A1, SLC30A7, SLC33A2, SLC35A2, SLC35B2, SLC35E1, SLC35F2, SLC35F6, SLC38A2, SLC39A10, SLC39A14, SLC39A6, SLC39A7, SLC3A2, SLC43A3, SLC5A6, SLC67A1, SLC7A5, SLTM, SLX9, SMARCA2, SMARCA4, SMARCA5, SMARCC2, SMARCE1, SMIM20, SMPD4, SMU1, SNIP1, SNRNP200, SNRNP27, SNRNP40, SNRNP48, SNRNP70, SNRPA1, SNRPB2, SNRPC, SNRPD1, SNRPD2, SNRPD3, SNRPE, SNRPF, SNU13, SNW1, SOAT1, SON, SP1, SP2, SP3, SPATS2, SPATS2L, SPCS1, SPCS3, SPECC1, SPOUT1, SPTAN1, SPTBN1, SPTBN2, SPTY2D1, SQLE, SQSTM1, SREK1, SRP14, SRP68, SRP72, SRP9, SRPRA, SRRM1, SRRM2, SRSF10, SRSF11, SRSF2, SRSF3, SRSF5, SRSF7, SRSF8, SS18, SSR1, SSR3, SSR4, SSRP1, ST3GAL4, ST6GALNAC4, STEAP4, STEEP1, STOM, STOML2, STON2, STRBP, STT3A, SUB1, SUGP2, SUN1, SUN2, SUPT16H, SURF4, SUZ12, SVIL, SYMPK, SYNCRIP, SYNPO, TAF10, TAF15, TAF2, TAF4, TAF5, TAF6, TAF8, TAF9, TAMM41, TAP1, TAP2, TASOR, TBL1XR1, TBL2, TCF20, TCOF1, TECR, TELO2, TENT4A, TENT4B, TEX10, TFAM, TFAP2A, TFAP2C, TFB1M, TFB2M, TFIP11, TFRC, THAP11, THEM6, THOC2, THRAP3, TIMM10, TIMM10B, TIMM17A, TIMM17B, TIMM21, TIMM29, TIMM44, TIMM50, TIMM9, TIMMDC1, TIMP3, TLCD1, TM9SF3, TM9SF4, TMA16, TMCO1, TMED10, TMED9, TMEM106B, TMEM109, TMEM115, TMEM126A, TMEM126B, TMEM14C, TMEM161A, TMEM165, TMEM167A, TMEM177, TMEM201, TMEM205, TMEM214, TMEM223, TMEM256, TMEM33, TMEM41A, TMEM41B, TMEM43, TMEM97, TMOD1, TMOD3, TMPO, TMT1A, TMTC3, TNFAIP1, TNS1, TNS2, TOE1, TOMM20, TOMM70, TOP1, TOP2A, TOP2B, TOX4, TPM1, TPM2, TPM4, TPR, TPX2, TRA2A, TRA2B, TRAM1, TRIM27, TRIM28, TRIP12, TRMT10C, TRMT112, TRMT1L, TRMT2A, TSLIG3A, TSLIG3B, TSPO, TSPYL1, TSR1, TTC14, TUBA1A, TUBA1B, TUBA1C, TUBA4A, TUBB, TUBB4A, TUBB4B, TUBB6, TUBB8, TXN, TXNL4A, TYK2, U2AF1, U2AF2, U2SURP, UBAP2, UBAP2L, UBE2G2, UBN1, UCHL5, UGT8, UQCC5, UQCC6, UQCR10, UQCRH, UQCRQ, USP30, USP36, USP39, USP42, USP7, UST, UTP11, UTP14A, UTP15, UTP18, UTP20, UTP23, UTP3, UXS1, VANGL1, VAPA, VAPB, VARS1, VDAC1, VDAC2, VDAC3, VEZF1, VGLL3, VIM, VIRMA, VKORC1L1, VPS72, VRK2, VTN, VWA8, WAC, WBP11, WDR12, WDR3, WDR33, WDR46, WDR5, WDR6, WDR82, WTAP, XAB2, XIAP, XPO1, XPO5, XPO7, XRCC6, XRN1, XRN2, XXYLT1, YBX1, YBX3, YES1, YIF1A, YIF1B, YIPF3, YIPF4, YIPF5, YIPF6, YLPM1, YME1L1, YTHDC1, YWHAE, YWHAG, YY1, ZBTB21, ZBTB24, ZBTB40, ZBTB43, ZBTB7A, ZBTB9, ZC3H13, ZC3H14, ZC3H18, ZC3H4, ZC3HAV1, ZCCHC17, ZCCHC4, ZCCHC8, ZEB1, ZFC3H1, ZFPL1, ZFR, ZGPAT, ZIC2, ZKSCAN4, ZKSCAN8, ZMPSTE24, ZMYND11, ZNF146, ZNF148, ZNF239, ZNF24, ZNF250, ZNF263, ZNF276, ZNF277, ZNF281, ZNF316, ZNF326, ZNF444, ZNF512B, ZNF593, ZNF622, ZNF629, ZNF638, ZNF644, ZNF646, ZNF652, ZNF668, ZNF687, ZNF691, ZNF740, ZNF768, ZNF787, ZNF8, ZSCAN29

Column: abc8590_Table_S5.xlsx-N-termini_XIAPlinker_RNAivsmock-Unnamed_2
Caption: Table S5
Genes (89): ACTB, ALYREF, AP2M1, ARPC2, ARPC3, ATAD1, ATP5MF, ATP5MK, COPE, COX6C, CYB561D2, DDX47, DERL1, EBP, EEF2, EIF3A, EIF3I, FADS1, FAM120A, FAM120C, FAR1, H1-10, H1-2, H1-4, H1-5, HACD2, HNRNPU, IPO5, JPH1, LAMTOR3, LSM2, LSM4, LYAR, MGST1, NDUFA8, NSUN5, NUP155, NUSAP1, PIGS, PLEC, PLEKHG3, PPIA, PQBP1, PTPMT1, RBM27, RER1, ROMO1, RPL24, RPL32, RPL36, RPLP2, RPS15, RPS15A, RPS16, RPS19, RPS29, RRP1B, S100A10, SCD, SEC11A, SEC22B, SEC61B, SELENOK, SERBP1, SF3B3, SFXN3, SGPL1, SIGMAR1, SLC16A3, SLC25A19, SLC25A5, SLC25A6, SLTM, SPCS1, SRP14, SRP9, SURF4, SYNCRIP, TLCD2, TMEM126B, TSPO, TTI1, TUBB, TUBB6, UBAC2, VKORC1L1, XPO1, ZIC2, ZNF771

Column: abc8590_Table_S5.xlsx-Proteins_XIAPlinker_RNAivsmock-Unnamed_2
Caption: Table S5
Genes (1483): ABCB6, ABCB7, ABCD1, ABCD3, ABCF1, ABCG2, ABHD12, ABHD16A, ABLIM1, ABT1, ACBD5, ACIN1, ACSL3, ACTB, ACTC1, ACTG1, ACTL6A, ACTN1, ACTN4, ACTR1A, ACTR2, ACTR3, ACTR5, ACTR8, ADAM10, ADAR, ADCK1, ADCK5, AFAP1, AFF1, AFF4, AFG3L2, AGK, AGPAT1, AGPAT2, AGPAT3, AGPAT5, AGPS, AHNAK, AIFM1, AKAP17A, ALDH18A1, ALDH3A2, ALG1, ALG12, ALYREF, AP2A1, AP2B1, AP2M1, AP2S1, API5, APOO, APOOL, ARGLU1, ARHGEF2, ARHGEF39, ARID1B, ARL6IP1, ARL6IP4, ARL6IP5, ARPC1B, ARPC2, ARPC3, ARPC5L, ASPH, ATAD1, ATAD3A, ATP1A1, ATP1B1, ATP2A2, ATP5F1A, ATP5F1B, ATP5F1C, ATP5MG, ATP5MK, ATP5PB, ATP5PD, ATP5PO, ATP6V0A1, ATP6V0D1, ATXN2, ATXN2L, AUP1, AURKB, AVEN, AXIN1, B3GALT6, B3GAT3, B4GALT1, B4GALT7, BAG1, BAG2, BANF1, BASP1, BAZ1B, BBX, BCAP31, BCAS2, BCCIP, BCKDK, BCLAF1, BCOR, BLM, BMP2K, BMS1, BPTF, BRD7, BRI3BP, BRIX1, BSG, BST2, BUD13, BUD23, BYSL, BZW2, C19orf53, C1QBP, C1orf35, CAAP1, CACTIN, CAD, CALU, CANT1, CANX, CAPRIN1, CAPZA1, CAPZA2, CAPZB, CAV1, CAVIN1, CBX3, CBX4, CBX8, CCDC124, CCDC127, CCDC137, CCDC51, CCDC59, CCDC86, CCN1, CCNK, CCNL1, CCNL2, CCNT1, CCNT2, CCT2, CCT3, CCT4, CCT7, CD2BP2, CD44, CD55, CD59, CD70, CD9, CDC42, CDC5L, CDC6, CDC73, CDIPT, CDK12, CDK13, CDK9, CEBPZ, CENATAC, CEP170, CEPT1, CERS2, CFAP20, CFL1, CHCHD3, CHCHD6, CHD1, CHD2, CHD3, CHD4, CHD8, CHERP, CHP1, CHTOP, CIRBP, CISD1, CISD2, CKAP4, CLCC1, CLINT1, CLK1, CLK2, CLK3, CLK4, CLPP, CLPTM1, CLPTM1L, CLPX, CLTA, CLTB, CLTC, CMSS1, COA1, COA3, COIL, COMT, COMTD1, COPA, COPB1, COPB2, COPE, CORO1C, COX15, COX18, COX20, COX4I1, COX5A, COX5B, COX6B1, COX6C, COXFA4, CPEB4, CPM, CPS1, CPSF1, CPSF2, CPSF3, CPSF4, CPSF6, CPSF7, CPT1A, CSE1L, CSGALNACT1, CSNK1G3, CSTF2, CSTF3, CTCF, CTR9, CTTN, CWC25, CYB561D2, CYB5B, CYB5R3, CYBA, CYC1, DAB2, DAP3, DAXX, DBN1, DCAF12, DCAF13, DCAF7, DDB1, DDOST, DDRGK1, DDX1, DDX10, DDX17, DDX18, DDX21, DDX23, DDX24, DDX27, DDX28, DDX31, DDX41, DDX42, DDX46, DDX47, DDX5, DDX50, DDX52, DDX54, DDX55, DDX56, DDX6, DERL1, DGCR8, DHCR24, DHCR7, DHDDS, DHODH, DHRS13, DHRS4, DHRS7B, DHX15, DHX30, DHX33, DHX8, DHX9, DIABLO, DIDO1, DIMT1, DIPK2A, DKC1, DLST, DMAC2, DMAP1, DNAAF5, DNAJA1, DNAJA2, DNAJA3, DNAJC11, DNAJC14, DNAJC15, DNAJC19, DNAJC25, DNAJC30, DNAJC9, DPM1, DPY19L1, DRG1, DROSHA, DSG2, DSP, DST, DUSP11, DYNC1H1, DYRK1A, E4F1, EBNA1BP2, EBP, ECHS1, ECT2, EED, EEF1B2, EEF1D, EEF1G, EEF2, EEIG2, EFHD2, EFTUD2, EGFR, EIF2B4, EIF3A, EIF3B, EIF3D, EIF3F, EIF3G, EIF3I, EIF3L, EIF4A1, EIF4A3, EIF4G1, EIF6, ELOA, ELOB, ELOC, ELOVL1, ELOVL5, EMD, EME1, ENDOD1, EPB41L4B, EPB41L5, EPPK1, EPRS1, EPS15, ERAL1, ERBIN, ERCC6, ERG28, ERGIC1, ERH, ERLIN1, ERLIN2, ERMP1, ESCO2, ESYT1, ESYT2, EWSR1, EXD2, EXOG, EXT2, EXTL2, FADS1, FADS3, FAF2, FAM120A, FAM120C, FAM162A, FAM20B, FAM3A, FAM3C, FAM53C, FAM76B, FANCD2, FANCI, FAR1, FARSA, FASN, FASTKD4, FAU, FBL, FBXL6, FCF1, FGF2, FIP1L1, FKBP8, FLII, FLNA, FLNB, FLOT1, FLOT2, FLYWCH1, FMR1, FOCAD, FOLR1, FOXRED1, FTSJ3, FUBP1, FUBP3, FUS, FUT8, FXR1, FXR2, FYN, G3BP1, G3BP2, GALNT1, GALNT10, GALNT2, GALNT6, GALNT7, GAPDH, GAR1, GART, GATA2, GATA6, GATAD2A, GATAD2B, GBF1, GCN1, GDF15, GDPD3, GGCX, GHITM, GLCCI1, GLCE, GLT8D1, GLT8D2, GLYR1, GNAI1, GNAI2, GNAI3, GNAS, GNB1, GNB2, GNB4, GNG12, GNL2, GNL3, GNL3L, GOLGB1, GOLIM4, GOLM1, GOLM2, GOLT1B, GOSR1, GPAT4, GPATCH4, GPD2, GPRC5A, GPX1, GPX8, GRWD1, GSN, GTF2I, GTF3A, GTPBP2, GTPBP4, GTPBP6, H1-0, H1-10, H1-2, H1-5, H2AC21, H3-7, H3C15, H4C1, HABP4, HACD1, HACD2, HACD3, HADHA, HADHB, HAX1, HCCS, HDAC2, HEATR1, HEXIM1, HEXIM2, HIGD1A, HIGD2A, HIP1, HLA-A, HMG20A, HMGA1, HMOX2, HNRNPA0, HNRNPA2B1, HNRNPA3, HNRNPAB, HNRNPC, HNRNPD, HNRNPDL, HNRNPF, HNRNPH1, HNRNPK, HNRNPL, HNRNPM, HNRNPR, HNRNPU, HNRNPUL1, HP1BP3, HPSE, HS2ST1, HSD17B10, HSD17B12, HSP90AA1, HSP90AB1, HSPA5, HSPA8, HSPA9, HSPB1, HSPD1, HTRA2, IARS1, ICMT, IER3IP1, IGF2BP1, IK, IKBIP, ILF2, ILF3, IMMT, IMP3, IMP4, INF2, INO80, IPO5, IQGAP1, IQSEC1, IRS2, ISG20L2, ITPR1, ITPR3, ITPRID2, JAGN1, JPH1, JUP, KDELR1, KDELR2, KHDRBS1, KIAA1671, KIAA2013, KIDINS220, KIF18B, KIF22, KLF10, KLF13, KLF16, KLF3, KLF4, KNOP1, KPNA2, KPNA3, KPNB1, KRAS, KRR1, KRT18, KRT2, KTN1, LACTB, LAMA5, LAMB3, LAMTOR1, LARP1, LARP4, LARP7, LBR, LCLAT1, LEMD2, LENG8, LETM1, LETMD1, LIMA1, LIMCH1, LMAN2, LMBRD2, LMF2, LMNA, LMNB1, LMNB2, LMO7, LONP1, LPCAT1, LPCAT3, LPGAT1, LRPPRC, LRRC59, LRRFIP2, LSG1, LSM12, LSM14A, LSM14B, LSM2, LSM4, LSM5, LSM8, LUC7L, LUC7L2, LUC7L3, LUZP1, LYN, MACROH2A1, MAGOHB, MAGT1, MAN1B1, MAN2A1, MANEA, MAP7, MAP7D1, MARK1, MARK2, MARK3, MARVELD1, MATR3, MAZ, MBD2, MBD4, MBOAT7, MCAT, MCM3, MCM7, MCTP2, MCU, MED19, MEPCE, METTL17, MFAP1, MFN1, MFN2, MGAT1, MGAT2, MGST1, MGST2, MGST3, MICU1, MICU2, MIEF1, MISP, MKI67, MKKS, MLLT1, MOGS, MORF4L2, MPC2, MPDU1, MPG, MPHOSPH10, MPHOSPH8, MPRIP, MPV17, MPV17L, MPV17L2, MRM1, MRM3, MRPL15, MRPL16, MRPL17, MRPL22, MRPL23, MRPL24, MRPL28, MRPL3, MRPL36, MRPL4, MRPL40, MRPL41, MRPL46, MRPL47, MRPL48, MRPL50, MRPL55, MRPS10, MRPS23, MRPS27, MRPS34, MRPS35, MRPS7, MRPS9, MSMO1, MSN, MT-CO2, MTA2, MTA3, MTARC1, MTARC2, MTCH1, MTCH2, MTCL1, MTDH, MTFP1, MTFR1, MTOR, MTPAP, MTREX, MTX2, MUS81, MVP, MYADM, MYBBP1A, MYCBP, MYH10, MYH14, MYH9, MYL12B, MYL6, MYL6B, MYO18A, MYO19, MYO1B, MYO1C, MYO1E, MYO5A, MYO5B, MYO5C, MYO6, NACA, NAP1L1, NAT10, NCAPD2, NCBP2AS2, NCOA5, NDC1, NDUFA11, NDUFA13, NDUFA5, NDUFA8, NDUFA9, NDUFAF6, NDUFB10, NDUFB3, NDUFB5, NDUFB6, NDUFS1, NDUFS2, NDUFS3, NDUFS8, NEXN, NF2, NFKBIL1, NFX1, NFXL1, NHP2, NHSL3, NIFK, NIPBL, NKAP, NKRF, NOA1, NOC2L, NOC4L, NOL12, NOL6, NOL7, NOL9, NOM1, NONO, NOP10, NOP14, NOP2, NOP53, NOP56, NOP58, NOP9, NPM1, NR4A3, NRAS, NSA2, NSUN2, NSUN5, NT5DC2, NT5E, NTHL1, NUAK2, NUCLEOLIN, NUDT21, NUFIP1, NUFIP2, NUMA1, NUMB, NUP153, NUP205, NUP210, NUP50, NUP93, NUS1, NUSAP1, NXF1, NXT1, NXT2, OCIAD1, OCIAD2, ODF2, OGDH, OGFOD3, OMA1, ORMDL1, OSBPL3, OTULINL, OXA1L, P4HB, PABPC4, PABPN1, PACSIN3, PAF1, PAK1IP1, PALM2AKAP2, PARL, PARP1, PATZ1, PBXIP1, PCBP1, PCBP2, PCGF2, PCID2, PDCD11, PDCD4, PDE3A, PDIA3, PDS5A, PELO, PELP1, PES1, PEX1, PEX11B, PEX16, PEX3, PFKP, PGAM5, PGRMC1, PGRMC2, PGS1, PHB1, PHB2, PHC2, PHC3, PHF10, PHF14, PHF3, PHF6, PHGDH, PHLDA1, PHLDB2, PICALM, PIGK, PIGO, PIGS, PIK3C2A, PIMREG, PIP5K1A, PISD, PKM, PKP2, PKP3, PLCD3, PLD1, PLEC, PLEKHG3, PLGRKT, PLRG1, PLS1, PLS3, PNKD, PNN, PNPLA6, POGZ, POLDIP2, POLDIP3, POLR1D, POLR2A, POLRMT, POM121C, POMGNT1, POMGNT2, PON2, POP1, PPHLN1, PPIA, PPIB, PPIG, PPIH, PPIL4, PPM1L, PPP1CA, PPP1CB, PPP1CC, PPP1R10, PPP1R12A, PPP1R13L, PPP1R18, PPP1R9A, PPP1R9B, PQBP1, PRDX1, PREB, PRKDC, PRMT3, PRP4K, PRPF19, PRPF3, PRPF31, PRPF38A, PRPF38B, PRPF4, PRPF40A, PRPF6, PRPF8, PRR3, PRRC2A, PRRC2C, PRSS23, PRSS56, PSIP1, PSMA4, PSMA5, PSMB3, PSMC3, PSMD11, PSMD3, PSPC1, PTDSS1, PTPMT1, PTRH1, PTRH2, PUF60, PWP1, PXMP2, PXMP4, QPCTL, QSOX2, RAB11FIP5, RAB13, RAB1B, RAB34, RAB5C, RABL3, RACK1, RAI14, RALA, RAN, RANBP2, RAP1A, RARS1, RAVER1, RBBP4, RBBP6, RBBP7, RBM14, RBM15, RBM15B, RBM23, RBM25, RBM26, RBM27, RBM28, RBM3, RBM33, RBM39, RBM6, RBM8A, RBMX, RBMX2, RBMXL1, RCL1, RCN1, RCN2, RDH10, RECQL4, REEP3, REEP4, REEP5, REEP6, RER1, RFC1, RFC3, RFC5, RHBDD2, RHOF, RIF1, RING1, RMDN3, RMND1, RNF111, RNF169, RNF2, RNPS1, ROMO1, RP9, RPL10, RPL10A, RPL11, RPL12, RPL13, RPL14, RPL15, RPL18, RPL18A, RPL19, RPL21, RPL22, RPL22L1, RPL23, RPL23A, RPL24, RPL27, RPL27A, RPL28, RPL29, RPL3, RPL30, RPL31, RPL32, RPL34, RPL35, RPL35A, RPL36, RPL37A, RPL38, RPL4, RPL5, RPL6, RPL7, RPL7A, RPL7L1, RPL8, RPL9, RPLP1, RPLP2, RPN1, RPN2, RPP30, RPRD2, RPS11, RPS12, RPS13, RPS14, RPS15, RPS15A, RPS16, RPS17, RPS18, RPS19, RPS19BP1, RPS2, RPS20, RPS21, RPS23, RPS24, RPS25, RPS27, RPS27L, RPS28, RPS29, RPS3, RPS3A, RPS4X, RPS5, RPS6, RPS7, RPS8, RPS9, RPSA, RPUSD4, RRBP1, RRP1, RRP12, RRP15, RRP1B, RRP36, RRP7A, RRP8, RRS1, RSBN1, RSBN1L, RSL1D1, RSRC2, RTCB, RTN4, RTRAF, RUVBL1, RUVBL2, RXYLT1, S100A10, S100A6, SAFB, SAFB2, SAMD1, SAMM50, SAP18, SAP30BP, SART1, SCAF1, SCAF11, SCAMP3, SCARB1, SCCPDH, SCD, SCO1, SDCBP, SDHA, SDHB, SEC11A, SEC16A, SEC22A, SEC22B, SEC61A1, SEC61B, SEC61G, SEC62, SEC63, SELENOS, SEMA3B, SEMG1, SENP1, SENP2, SERBP1, SF1, SF3A1, SF3A3, SF3B1, SF3B2, SF3B3, SF3B4, SF3B5, SF3B6, SFPQ, SFSWAP, SFXN1, SFXN2, SFXN3, SFXN4, SGPL1, SIGMAR1, SIRT7, SKIC8, SKP1, SLC16A1, SLC16A3, SLC1A3, SLC25A1, SLC25A11, SLC25A12, SLC25A13, SLC25A15, SLC25A17, SLC25A19, SLC25A22, SLC25A24, SLC25A3, SLC25A32, SLC25A35, SLC25A4, SLC25A40, SLC25A5, SLC25A6, SLC27A2, SLC27A4, SLC2A1, SLC30A1, SLC30A7, SLC30A9, SLC33A2, SLC35A2, SLC35B2, SLC35E1, SLC35F2, SLC35F6, SLC38A2, SLC38A5, SLC39A10, SLC39A14, SLC39A7, SLC3A2, SLC43A3, SLC5A6, SLC67A1, SLC7A5, SLTM, SLX9, SMARCA4, SMARCA5, SMARCC2, SMARCE1, SMIM20, SMPD4, SMU1, SND1, SNIP1, SNRNP200, SNRNP27, SNRNP40, SNRNP48, SNRNP70, SNRPA, SNRPA1, SNRPC, SNRPD1, SNRPD2, SNRPD3, SNRPE, SNRPF, SNU13, SNW1, SNX33, SOAT1, SON, SP2, SPATS2, SPATS2L, SPCS1, SPCS3, SPECC1, SPOUT1, SPTAN1, SPTBN1, SPTBN2, SQLE, SQSTM1, SREK1, SRP14, SRP54, SRP68, SRP72, SRP9, SRPRA, SRRM1, SRRM2, SRSF10, SRSF11, SRSF2, SRSF3, SRSF5, SRSF7, SRSF8, SSR1, SSR3, SSR4, SSRP1, ST3GAL4, ST6GALNAC4, STEAP4, STEEP1, STOM, STOML2, STON2, STRBP, STT3A, SUB1, SUN1, SUN2, SUPT16H, SURF4, SVIL, SYMPK, SYNCRIP, SYNPO, TAF10, TAF15, TAF2, TAF5, TAF6, TAF8, TAF9, TAMM41, TAP1, TAP2, TASOR, TBL2, TCF20, TCOF1, TECR, TELO2, TENT4A, TENT4B, TEX10, TFAM, TFAP2A, TFB1M, TFB2M, TFRC, THAP11, THEM6, THOC2, THRAP3, TIMM10, TIMM10B, TIMM17A, TIMM17B, TIMM21, TIMM29, TIMM44, TIMM50, TIMM9, TIMMDC1, TLCD1, TM9SF3, TM9SF4, TMA16, TMCO1, TMED10, TMED9, TMEM106B, TMEM109, TMEM115, TMEM126A, TMEM126B, TMEM14C, TMEM165, TMEM167A, TMEM177, TMEM201, TMEM214, TMEM223, TMEM256, TMEM33, TMEM41A, TMEM43, TMEM97, TMOD1, TMOD3, TMPO, TMT1A, TMTC3, TNPO1, TOE1, TOMM20, TOMM70, TOP1, TOP2A, TOP2B, TOX4, TPM1, TPM2, TPM4, TPR, TRA2A, TRA2B, TRAM1, TRIM27, TRIM28, TRIP12, TRIQK, TRMT10C, TRMT112, TRMT1L, TRMT2A, TSLIG3A, TSLIG3B, TSPO, TSR1, TUBA1A, TUBA1B, TUBA1C, TUBA4A, TUBB, TUBB4B, TUBB6, TUBB8, TUFM, TXN, TYK2, U2AF1, U2AF2, U2SURP, UBAP2, UBAP2L, UFL1, UGT8, UNC50, UNC93B1, UPF1, UQCC5, UQCC6, UQCRH, UQCRQ, URB2, USP30, USP36, USP39, USP7, UST, UTP11, UTP14A, UTP15, UTP18, UTP20, UTP23, UTP3, UXS1, VANGL1, VAPA, VAPB, VARS1, VDAC1, VDAC2, VDAC3, VEZF1, VGLL3, VIM, VIRMA, VKORC1L1, VPS72, VRK2, VTN, VWA8, WAC, WDR12, WDR3, WDR33, WDR46, WDR5, WDR82, WTAP, XIAP, XPO1, XPO5, XPO7, XRCC6, XRN2, XXYLT1, YBX1, YBX3, YES1, YIF1A, YIF1B, YIPF3, YIPF4, YIPF5, YIPF6, YLPM1, YME1L1, YTHDC1, YWHAE, YWHAZ, YY1, ZBTB7A, ZBTB9, ZC3H15, ZC3H4, ZCCHC17, ZFC3H1, ZFPL1, ZFR, ZIC2, ZKSCAN4, ZKSCAN8, ZMPSTE24, ZNF146, ZNF148, ZNF239, ZNF24, ZNF276, ZNF277, ZNF281, ZNF316, ZNF326, ZNF408, ZNF444, ZNF48, ZNF512B, ZNF593, ZNF622, ZNF629, ZNF638, ZNF646, ZNF652, ZNF668, ZNF687, ZNF740, ZNF768, ZNF787, ZNF8, ZSCAN29, ZW10

Column: abc8590_Table_S5.xlsx-N-termini_XIAPbir1_RNAivsmock-Unnamed_2
Caption: Table S5
Genes (82): ABCD1, ACTB, ALYREF, ARPC2, ARPC3, ATAD1, ATP5MK, CERS2, CISD2, COPE, COX6C, CYB561D2, DERL1, DHRS13, EBP, EEF2, EIF3A, FADS1, FAM120A, FAM120C, FAR1, GSN, H1-2, H1-4, H1-5, HACD2, IPO5, LAMTOR3, LSM2, LSM4, LYAR, MGST1, NDUFA8, NOP10, NSUN5, NUSAP1, PIGS, PLEC, PQBP1, RBM27, RER1, ROMO1, RPL24, RPL32, RPL36, RPLP2, RPS15, RPS15A, RPS16, RPS19, RPS29, S100A10, SCD, SEC11A, SEC22B, SEC61B, SELENOK, SERBP1, SF3B3, SFXN3, SGPL1, SIGMAR1, SLC16A3, SLC25A5, SLC25A6, SLTM, SPCS1, SRP14, SRP9, SURF4, TBL2, TLCD2, TMEM126B, TSPO, TTI1, TUBB, TUBB6, UBAC2, UQCC6, XPO1, XRN2, ZIC2
